Gene lists read by software from the paper's tables and supplementary files (Rummagene). Names were converted to human gene symbols, whatever the organism studied; row order is not kept.

Genes (2091): AGL, WBP2, CEBPE, POLH, CCNO, PCDH15, F12, ALDH6A1, YIPF5, PEX19, LDHD, TRAPPC2L, PROM1, SLC33A1, MYL3, PADI3, CPS1, NDUFAF8, MMUT, CSF2RB, USH1C, F10, AGPAT2, VAC14, ZNF408, ALX1, DCDC2, CTH, BPGM, BMP1, CD3D, WNT1, PXDN, PHYH, LONP1, VMA22, MRAP, DLD, ETHE1, DOCK7, CTC1, ACAD9, GPNMB, PRLR, SLURP1, SERPINH1, ACADVL, PYROXD1, DNAJC21, COA6, PPP2R3C, GFM1, NKX6-2, DDX11, PJVK, CD3G, SOX18, AP4B1, GRIN1, TYR, COG5, LIFR, HERC2, LAMA3, HESX1, DHDDS, VPS13B, DOCK3, SLC10A7, ANK3, DNAAF19, MYO6, SLC5A1, CFD, TAP1, PEX7, FTCD, GATC, C2CD3, NEUROG3, DNAL1, CD79A, DARS1, PAH, MCPH1, BSND, COL4A4, ALG14, GNE, CYP4V2, WDR1, CLMP, CDSN, DIAPH1, SLC26A2, GLB1, YARS1, CEP57, SFRP4, CEP120, APOE, COX6A2, LGI4, FOXN1, TMEM70, PPARG, MSH3, DRC4, DDB2, PRSS12, DNAH9, CEP83, SFXN4, CFAP410, CRYAB, MPO, REEP6, TGDS, KY, ZNF423, MGME1, CREB3L1, GLUL, GJC2, GYG1, LIPH, EVC2, CLCN2, PTH1R, SLC52A3, PLOD2, SLC45A2, DOLK, UNC45B, NT5C2, HES7, CD36, PIGN, COQ2, MC2R, SPTA1, TRAPPC9, ABHD12, G6PC3, PRG4, FGG, KCNJ13, OTOG, SKIC3, RFXANK, MSMO1, CDC14A, RNF216, JAK3, KIF14, MTMR2, ENTPD1, DNAJC12, UNG, PPIP5K2, PNPLA1, ASL, GHRHR, ATOH7, DNMBP, ADAR, COX16, AMACR, LTBP2, ALDOB, SLC29A3, TRMT10C, UQCRB, SCN9A, APRT, HARS1, CABP2, PCK2, IGHMBP2, BTG4, INS, TNFRSF10B, CD3E, SLC24A4, SMARCAL1, TG, HMGCS2, ANKS6, KHDC3L, ERCC4, ALG11, TPK1, OCLN, PIGQ, IQCB1, RORC, NDUFAF2, STAMBP, OSTM1, TCTN3, TUBB8, WNT2B, LMBRD1, HPSE2, CHKB, ZMYND10, DNAH5, CERS3, GOT2, FARSB, WNT10A, SLC25A42, XPA, KATNB1, NUBPL, HHAT, MFSD8, SLC19A3, ERCC1, TMC8, B9D2, CIB2, GMPPB, AGTPBP1, INTS1, NDST1, FADD, SP7, NRXN1, FAT4, NDUFS7, GNPAT, KISS1R, TUBGCP6, KPTN, OTOF, DIS3L2, ESR1, CFH, CFTR, NDUFS1, RAG1, TECPR2, NDUFS4, SLC35C1, HSPA9, SGCD, DCPS, CYP24A1, ATAD1, CHSY1, GPR179, TRIM32, MSTO1, MCM9, METTL5, CWF19L1, TGM1, OTUD6B, CCBE1, GPX1, RDH5, FLNB, GFER, GNS, PMP22, SOD1, PMPCA, ACE, CYP1B1, CUL7, GALNT3, TAF2, SI, P3H1, CACNA1B, CTU2, CPOX, CHST14, ALG9, KARS1, RLBP1, DNASE1L3, TRAPPC6B, LOXHD1, MTHFS, UBA5, NCAPD3, INPPL1, PIGS, ISCA2, KDM5B, GDAP1, SLC44A1, TBC1D24, SPTBN4, GYS2, MAB21L2, MICU1, SCYL2, DNAI2, SCN1B, RAB3GAP1, UROD, AGBL5, FANCF, SLC6A19, TIA1, PSAT1, ZBTB24, ACP5, PEX14, LDLRAP1, RSPO2, DNAJC19, DRAM2, ITGA6, CRADD, HSD17B3, FKBP14, DPM1, POMGNT1, DRC1, HBB, FZD6, RAB23, UPB1, IL2RB, NDUFA8, IL10RA, RNF168, CTNNA2, SMPD4, TWNK, TMPRSS6, MAN1B1, SEPSECS, KIAA0586, PMS2, KIRREL1, SP110, CBS, BMPER, ASS1, NEB, SLC34A2, TAT, GLIS3, HAX1, IL36RN, ORC1, KIF1A, TSHR, KRT10, NDUFAF3, ORAI1, MYO7A, SLC18A3, EPM2A, RAB33B, DDC, WDPCP, DHCR7, MEGF8, GLDN, DDHD2, PRF1, GOSR2, FDFT1, TDP2, IGF1R, CPT2, GPAA1, CA5A, UQCRFS1, AARS1, PCNT, C8B, GIPC3, TMEM126B, NT5E, FREM1, SLC35D1, TMIE, DSG4, CFAP43, BFSP1, CHAT, COLEC10, FA2H, NBEAL2, KRT83, DPYD, COQ4, SBDS, DZIP1L, FMO3, SPINK1, PIGB, GJA1, MOCS1, CPAP, SLC17A5, FKTN, SURF1, TUSC3, OTOGL, IFT140, C1QA, CYP7B1, GP6, SLC2A9, PCCB, IL7R, NARS2, LIM2, CEP41, CKAP2L, ELP1, CNGA3, NPHP4, YIF1B, SERPINB7, FDXR, AGTR1, DEGS1, FTO, NDUFB3, PIGP, APOB, DNAI1, IFNGR1, SMO, GFI1B, HPS1, PLCB3, OGDH, ZFYVE26, MOGS, PDZD7, MED17, NXN, ORC4, WNK1, SPEG, SLC5A5, TSPEAR, ALX4, CNTNAP2, PEX1, GDAP2, CHMP1A, HSPG2, MYSM1, GCLC, GNRHR, PPIL1, KCTD7, SELENON, IFT52, QDPR, LMNA, C2, HK1, BRF1, ANO5, HARS2, MMAB, ABCC2, BOLA3, GNMT, GLRX5, GPT2, SLC39A13, PLOD3, HR, DNAAF5, LBR, MYMK, SYNJ1, KCNJ1, KIF1C, SLC27A4, FBP1, ITGA8, RUSC2, ENAM, FARS2, SMOC2, PEX26, TARS1, SERAC1, LIPA, DZIP1, LRP4, B3GLCT, F2, GDF1, AGRN, MTR, GJB6, PIGM, LRPAP1, HPD, PDP1, NDUFAF1, IFNGR2, WDR81, ANO10, C8A, COX6A1, SLC7A7, SCN4A, CA2, HPDL, AGT, ACO2, MBOAT7, GAA, ABCG5, ADAMTSL2, LDHA, BCS1L, EIF2B4, NFASC, ADGRG1, NAGLU, FAM20A, FSIP2, FANCM, GFPT1, KRT5, ARL13B, PROC, GRN, TRIT1, CDCA7, CCDC39, SLC3A1, NCAPG2, LMAN1, TNXB, DPY19L2, NR1H4, SUFU, RSPH1, UQCRC2, MTHFR, TNIK, SECISBP2, NDUFA10, PHKB, NAXE, KCNMA1, FDX2, DNAJC30, MPC1, SMOC1, NDUFS3, SCARB2, PHOX2A, PYGL, ALDH1A3, GCGR, ADARB1, COASY, CTSK, CDH11, ADAM22, PIP5K1C, ETFA, TNFRSF11B, FBLN5, POLR3A, HFM1, TBX6, ASNS, LCA5, ACP4, CASR, CYP2R1, GGCX, ITGA7, SLC2A10, HIBCH, FERMT1, IMPG2, TRIP4, VHL, ARHGEF18, IL17RD, CUBN, ITGB4, PSPH, SDHB, EIF2B3, FERRY3, GPIHBP1, ADAM9, ZC3H14, UROS, MYO9A, ABHD5, TRIP11, CSTA, PLCE1, SLC7A9, TECTA, ALMS1, PEX6, PLPBP, DSG3, MPDZ, AP4M1, LMF1, IL12RB1, IGFALS, ARL3, GRIK2, MME, COX20, JUP, CEP290, SAR1B, RFX5, TRDN, LRTOMT, KRT1, LHX3, AMPD2, SLC25A46, CRBN, TSPYL1, CLDN1, NDUFAF5, SHMT2, ECEL1, PPA2, TAPT1, AK1, MTRFR, SMARCD2, COL25A1, DSP, PEX16, FREM2, KERA, SLC34A3, ST14, MYH11, EIF3F, CISD2, HPS6, SEC23A, NDUFB8, NTNG2, LIPT2, MYH7, QARS1, COL7A1, CFI, UVSSA, MYORG, MPL, SELENOI, RHO, PGAM2, ATM, CD8A, AKR1D1, NBAS, CLN5, TMC1, ESRRB, PLCB1, UBR7, PRDM5, MTO1, BBS5, CRLF1, DNAJC6, MMP2, CYC1, MYLK, PNPT1, PRX, PRMT7, MRPS2, RMND1, RSPO4, AK2, PCSK1, DYNC2LI1, ALAD, TTC21B, M1AP, CAD, TDRD7, COX15, COL27A1, NDUFA9, TACR3, CYP21A2, TEC, MGP, RBM8A, PIGO, L2HGDH, TTC12, OXR1, B4GALNT1, FRRS1L, POLR3B, TRMT10A, POMC, IARS1, EMC10, SELENBP1, DYM, CA8, MTX2, CRB2, INVS, FGF5, AIPL1, STAC3, RAX, CEP152, TSHB, NNT, NDUFS8, SGPL1, GATA5, DES, TKT, MARS2, AURKC, ARHGDIA, NDUFS6, STAT1, DCAF17, DNAJB2, KRT18, STT3A, RP1L1, VPS13A, CARD9, WDR72, DDX59, IGFBP7, MSH2, PEX12, D2HGDH, RPIA, HACE1, NECAP1, TOE1, PDE2A, XRCC4, CTPS1, MECR, SQSTM1, MSRB3, TBX19, CTSF, CLCN7, NPC2, CEP135, TRMT1, WNT10B, PDHX, LEP, NBN, DHCR24, SERPINA1, DHPS, IDH3B, PSMB8, MEI1, OBSL1, GRM7, LHB, AMH, SAMD9, OTOA, ALKBH8, ERCC6, SCUBE3, GLRA1, IRF8, GUCY2D, COL3A1, SUCLG1, AQP2, PCYT1A, AGA, IFT27, GPC6, SYNE4, FANCE, VPS13C, WDR62, NSUN2, DAAM2, GYS1, CHRM3, LMOD3, HOXB1, SPINK5, IFT80, MGAT2, SLC12A5, CD81, LACC1, SAG, TUBGCP2, NEK10, LEPR, TRAPPC12, CP, RFT1, VPS37A, CNNM2, CACNA2D2, GLYCTK, BBS4, TSEN2, MAPT, WEE2, CACNA1D, BBS12, SC5D, NCF4, DNAJB13, NEMF, C2orf69, CSPP1, WARS2, TF, PKD1L1, MARVELD2, FECH, OXCT1, PIK3R5, HYLS1, MPZ, SLC22A5, ATP13A2, H6PD, USB1, CRTAP, PUS7, NPR2, ADA2, GEMIN5, MLPH, TMEM237, ST3GAL3, NGF, ABCG8, DPH1, GCDH, PMPCB, SH3PXD2B, SLC6A6, SLC35A1, SLC6A20, EIF2AK4, MCM4, DHTKD1, ATP5F1D, PROS1, PGM3, SLC4A11, MYBPC3, DARS2, TRAK1, SPARC, BCHE, RECQL4, CDH23, PLCD1, ASPH, ETFB, SCO2, ABCC8, AFG3L2, CIITA, AP5Z1, KLHL3, PEX5, MPZL2, ELAC2, MYO5A, ANTXR2, NEK8, LRRC56, NPHP1, SACS, ATP6V1A, CNGB3, KCNQ1, LRPPRC, GJB2, TFR2, MYBPC1, TP53RK, MYH2, LAMA1, ERCC2, FANCD2, NDUFS2, PC, HS2ST1, EOGT, MIPEP, ITK, CPLX1, GDF5, RAPSN, B9D1, EXOSC9, ACAD8, AP3B1, ABCA1, DNAAF3, UNC80, ERBB3, BBS1, TELO2, HOXA2, ALDH18A1, DDR2, GALC, LPL, DMGDH, MYO15A, EXOC2, SPINT2, PYCR2, RAD50, CLN3, HTRA1, COL18A1, AP3B2, OSGEP, AGXT, FLVCR2, LAMA2, COL13A1, TENM3, SDHD, PEX3, CHRNA1, PKP1, NAGS, WDR73, ARV1, ITGB2, NKX3-2, CCN6, SETX, ASPM, KCNE1, SLC36A2, PNKP, TXNL4A, GTPBP3, RFC1, PHKG2, PPP1R21, SLC37A4, STAT5B, TCTN2, COQ9, DNAH2, DCHS1, ANGPTL3, CABP4, FANCC, ANO6, BBS2, SLC25A19, KLC2, IL11RA, SLC5A7, POMGNT2, SH3TC2, CR2, HEXB, PRUNE1, ESCO2, LZTFL1, REC114, LINGO1, CHRND, CYP2U1, SCNN1A, FANCI, RALGAPA1, CFAP298, TBX4, VIPAS39, CPA6, STAT2, LHCGR, SLC6A17, EDN3, COL6A2, SLC12A2, TTI2, STIM1, TPRKB, TACO1, ADAMTS2, PDE6D, DCC, DOK7, VLDLR, CIT, RSPH3, LIAS, PMM2, CPLANE1, PGAP3, TRH, TREX1, ABCB11, SARS2, CARMIL2, FOXL2, CDK5RAP2, UCHL1, HPS4, MVK, GDF6, DPAGT1, PSMB10, EML1, ACOX2, ATP6V0A4, HINT1, MED23, DNM1L, ATF6, FGD4, PDE6B, TANGO2, CIB1, TP73, CNNM4, DNMT3B, SERPINF1, HSD11B2, CNTNAP1, TBCE, ADAT3, BUB1B, CCT5, FCSK, KIF7, MMACHC, HOGA1, PERP, SCN5A, SNX10, ACTA1, NEU1, CASP14, TBC1D2B, TK2, PLEKHG2, COL6A1, VPS41, MCEE, GLI1, COL11A1, NR2E3, GPI, CHST6, HGF, XPNPEP3, CPN1, HTT, COPB1, ALPL, PTF1A, TGFB1, COL4A3, IL21R, NMNAT1, MRPS34, PIGF, MPDU1, SGCG, SFTPB, GLDC, GALE, PTPRO, TBC1D20, PROP1, MYO3A, BLTP1, NGLY1, SKIC2, THG1L, TBC1D23, BBS10, STRADA, NAXD, IL17RA, REN, IRF9, GRM1, RFX6, EIF2B2, MTHFD1, SOST, ADAMTS17, HAMP, KIAA0753, SLC26A4, LIPC, ALDH5A1, KCNJ11, MASP2, STRC, FLVCR1, FUCA1, ASAH1, B3GAT3, ARMC9, GH1, RAG2, RNASEH1, ABAT, KIAA0825, TTC29, PINK1, ADGRV1, RARS2, OCA2, SLC34A1, TPRN, GRHPR, PIGV, HGSNAT, ATP6V0A2, PIGH, COLEC11, DOCK6, POU1F1, CEP104, CLCN1, GMPPA, KDSR, MFRP, MPI, INSR, TMEM126A, TRAPPC4, TTC7A, ZNF142, GRXCR1, COG1, IKBKB, FSHB, TYROBP, PIGT, MAPKBP1, AAAS, GPHN, HERC1, PMFBP1, HJV, ADAMTS3, MITF, CSF3R, SNIP1, BRCA2, MOCS2, DLAT, SULT2B1, HTRA2, PLEKHG5, PTPRC, GCNT2, MKKS, HSD3B7, PET100, SLC24A1, PRKRA, TWIST2, FLG, EDAR, PITX3, MKS1, EIF2AK3, PEX11B, RAB3GAP2, CD40, LAMB1, PUS3, PLG, RAB27A, ARG1, TBX15, CPE, HSD17B4, NFS1, SGSH, ZBTB11, GCM2, POLE, VPS33A, CORO1A, GHSR, GRHL2, GNB5, DNAAF1, DBH, SUMF1, MOCOS, ARSA, MYH3, MTFMT, COL1A2, ALX3, CRYBB1, GORAB, LIPE, CC2D2A, MCM10, SPR, MTRR, FGF3, USH2A, TNFRSF11A, CTSD, ORC6, ANK1, UNC45A, EPB41, SCNN1B, SOHLH1, ADSS1, EGF, NADSYN1, NEK1, LDLR, SNAP29, TRHR, C3, GNPTAB, PAPSS2, MAGI2, PLD1, MALT1, TBX21, TTC21A, BAAT, TPP2, NALCN, HEXA, SLC25A1, NUP62, CLDN16, MATN3, CLPP, HPS3, C1QC, PIBF1, POMT2, FGFR3, ALPK3, IPO8, ACADSB, CARD11, TCN2, DYNC2H1, WWOX, SLCO2A1, IL2RA, RDH12, SRD5A2, CDH3, TNNT1, GCH1, TRMU, CEP250, COG7, PPIB, SLC25A4, ENPP1, BMPR1B, NHLRC1, PIGG, CANT1, FANCA, WDR19, GTPBP2, NDRG1, PRICKLE1, MYOD1, COL11A2, KLHL7, SPEF2, B3GALNT2, ECM1, IL12B, SLC12A1, SIX6, ZBTB16, MAT1A, MICOS13, ATP8B1, HMGCL, CHRNA3, MRPS22, FLAD1, EXTL3, MED25, TMEM107, ACAT1, PKLR, CYP27B1, NDUFAF6, POLG, RFXAP, NSMCE3, SLC12A6, SUOX, UNC13D, IMPG1, ERLIN2, ISCU, ADK, MAN2B1, CAPN15, TULP1, GLS, MFN2, PDSS2, LPAR6, MSH6, CYB5A, LTBP3, ESPN, CTDP1, DSC2, MNS1, PNP, VPS53, SLC25A12, ACBD5, ZP1, LIG4, FXN, ITGA3, HYCC1, FBXO7, COL6A3, PCDH12, ALOX12B, PGAP2, COX4I2, SPTBN2, MMAA, NME8, DDHD1, TOP3A, DNAH1, EPS8L2, HIKESHI, CRIPT, VPS11, CRB1, GCK, SGCA, GZF1, TAC3, PANK2, EVC, AHI1, MYO18B, PSAP, AIMP2, SCO1, AFG2A, PLA2G7, ARPC1B, SPRTN, PEX13, OAT, LZTR1, RASGRP1, MSTN, GSR, SCYL1, TTC19, CEP78, CEP164, IFT81, NUP107, NUP85, MCOLN1, VAMP1, RPGRIP1L, ERCC5, HMX1, ETFDH, RPL3L, CDAN1, KRT25, PLCZ1, CLDN14, XPC, STX3, PDE6C, ELP2, CTSA, IGF1, NANS, ATP7B, FOXI1, DYSF, CLPB, NUP133, MLYCD, FTL, SEMA4A, CRYBB3, DPYS, P4HTM, PARN, FASTKD2, DHX37, TRPV6, C5, PCYT2, YY1AP1, LHFPL5, FBXL4, USH1G, TAP2, RP1, ITPR1, HPS5, MYO5B, SDHAF1, TAF6, WDR4, ERCC6L2, RAB28, SMPD1, CEP112, SLC25A3, EDNRB, CLDN10, DMXL2, CLN8, SCNN1G, EFEMP2, DHX38, EXOSC3, TRIM2, C1QB, TTPA, B4GALT7, ASCC1, BTD, CLP1, NHLRC2, UGT1A1, CYP27A1, AEBP1, CRYAA, CCDC40, PIEZO1, SLC6A5, TMC6, HSD3B2, ACOX1, TOGARAM1, MESP2, DAG1, XYLT2, ARSB, CAPN3, SYNE1, CSTB, TRIOBP, CLDN19, PISD, COLGALT1, F7, EXOSC2, PHGDH, AIRE, SMG8, PRKN, RTN4IP1, ALG8, SLC10A1, VMA12, PNPLA6, FLI1, ABCB4, AMT, MYL1, SLITRK6, FCGR3A, ACADS, JAM3, HFE, AP4E1, CD27, DOCK2, POC1A, KREMEN1, MLH1, TNFRSF13B, RNASEH2C, AARS2, COA7, DSG1, ECHS1, CLCNKB, ADA, RNASEH2A, AP1S1, SIL1, QRSL1, NADK2, ALDH4A1, RBBP8, JAM2, TET2, MCCC2, IYD, MANBA, ADAMTS18, PRDX1, TMEM231, CSGALNACT1, TMEM216, MARS1, PIEZO2, FCN3, TUBGCP4, SDCCAG8, PAX3, TFRC, TLE6, CAPN1, SLC30A10, GNB3, PI4KA, SLC52A2, CDT1, VPS13D, IVD, VPS33B, CSF1R, SEC23B, FOLR1, FOXE3, PLOD1, TRAPPC11, SLC5A6, PCBD1, IBA57, EARS2, SORD, GPSM2, SAMHD1, HPGD, ADAMTSL4, ITCH, GSS, MMADHC, SLC25A26, COG4, ACY1, B4GALT1, XDH, NTRK1, PTPN14, ALG1, GP1BB, HAVCR2, HADHB, TRAIP, CYP11B1, EDARADD, KYNU, TCAP, LPIN1, SLC25A22, HAAO, MRPL3, LRAT, ZNF335, PTPRQ, COX4I1, DPM3, TMEM138, KATNIP, ATG7, GBA2, NPHS1, MAG, LRMDA, SUN5, HLCS, GUSB, DUOXA2, VDR, TRPM6, THOC6, FRAS1, MCCC1, NCKAP1L, TGM5, PTPN23, CNGB1, SLC16A1, SLC26A3, EMP2, PITRM1, VARS1, TMTC3, ZNHIT3, TPO, METTL23, ERCC8, MUSK, CD79B, ABCA3, NAGA, ALG2, STIL, ADSL, CHRNE, CWC27, SLC25A20, HGD, RUBCN, LAMC2, SLC39A8, MESD, GAMT, CTSC, DLL3, SLC5A2, ROBO3, IRX5, PIGL, PAX7, PDX1, B3GALT6, CHST3, INPP5E, CPT1A, GBE1, TMEM222, NUP93, NPC1, IQCE, UFC1, GJB3, C12orf57, SZT2, ALDH7A1, ACTL6B, CYP4F22, TPI1, IRAK4, LCT, GUCY2C, TMCO1, LARS2, POP1, PLAA, ZAP70, BSCL2, IFT54, IFT122, MMP20, AP4S1, GPR68, MLC1, ATP2A1, NOS1AP, GRID2, ELMO2, P2RY12, KCNJ16, SLC4A1, TJP2, SLC24A5, SLC9A3, RIPK4, AASS, IDH3A, IHH, COLQ, BRCA1, SLC22A12, SLC12A3, UGDH, MASP1, C19orf12, TTLL5, SUCLA2, RDX, PEX10, FAH, F13A1, INPP5K, MDH2, RBCK1, NT5C3A, SLC4A4, FAR1, KCNV2, RSPO1, SLC2A1, APOC2, NR0B2, MMP21, RELN, GRAP, ARFGEF2, TMPRSS3, ANTXR1, AKR1C2, CDK10, CDIN1, ARL6, ALDH3A2, ROGDI, FGA, CACNA2D4, SRD5A3, EXPH5, SLC11A2, OPLAH, SLC1A4, TCIRG1, SVIL, WFS1, DHODH, GM2A, DNAAF2, CARS2, POMP, WDR35, DHH, LSS, GLRB, GALT, MADD, CA12, CRPPA, EMC1, ATP6V1B1, CYB561, FYCO1, ABCA2, FMN2, UBE2T, TTN, RXYLT1, PIGU, NTHL1, EXOC6B, PUS1, CCDC47, CEACAM16, PYCR1, TAF13, OPA1, TALDO1, GALK1, MPV17, VRK1, VWA1, PGM1, APTX, FUT8, ARL2BP, TRIP13, CBLIF, STX11, MYD88, AFP, MMP13, ZNF341, MFSD2A, TPM3, TTC8, LARP7, CYB5R3, MTTP, MYPN, KIAA1549, GNAT1, ADCY6, ITPA, PARS2, HOXC13, FKBP10, GSC, PIK3CD, CYBA, IFT172, FOXE1, NDUFV2, STAR, ERAL1, FGF23, PIK3C2A, STAG3, PPT1, DRC2, MYF5, POC1B, GALNS, PADI6, P3H2, CYP11B2, TMEM260, ALS2, AHCY, RARS1, KCNJ10, GFM2, C4A, SLC46A1, TMEM165, ATR, PGAP1, ABCA4, VPS45, GAD1, TRIM37, FGB, UBE3B, GBA1, KRT14, RCBTB1, WHRN, EIF2B1, LRSAM1, DYNC1I2, LRP5, ACADM, CD55, PEPD, PFKM, TIMMDC1, DONSON, TH, TSFM, CLCF1, JAGN1, FKRP, DENND5A, IMPA1, ALG6, EIF2B5, AUH, PRKCD, CASQ2, SNX14, RINT1, GSX2, CYP26C1, ATCAY, STUB1, KIFBP, YARS2, TSEN54, LINS1, RTTN, DSTYK, SPAG1, TNFSF11, IREB2, UBR1, GHR, NARS1, PSMC3IP, SGCB, WIPF1, SLC6A9, MERTK, TTC5, ALOXE3, TBCD, CEP55, PRSS56, DSC3, PTH, LCAT, WNT7A, MPLKIP, COL17A1, SLC2A2, EXT2, GRM6, ITGA2B, CC2D1A, KRT85, GP9, BCKDHA, MYO1E, PRPH2, DST, MEFV, ASPA, GRIP1, STRA6, IL6ST, LNPK, DNAAF4, POMT1, RIPK1, SLC13A5, GPD1, ILDR1, ANKLE2, NPHP3, NEK9, ZMPSTE24, LIPN, LYST, F5, ABCA12, LTBP1, NDUFC2, SDR9C7, PDSS1, DNM2, C1QBP, TPP1, KDELR2, ADAMTS13, ITGB6, PYGM, FH, DNAH8, SLC19A2, PRDM12, LFNG, PPCS, ACAN, SLC25A38, IDUA, DHFR, SLC39A4, TASP1, TBCK, SLC25A13, BRAT1, ROM1, ZNF469, ATAD3A, PAX1, SYT2, AIMP1, EXOSC8, LTBP4, TRNT1, HSPD1, AVIL, CHRNG, WDR45B, ALG3, COQ8B, ALDOA, TMEM67, LAMB3, NDUFAF4, GATM, OPA3, PNPO, IFT43, ANAPC1, PCCA, PLA2G6, RRM2B, LTC4S, POR, PDXK, SERPINC1, RYR1, DOCK8, LRRC32, CYP17A1, NFU1, KCNA4, ROR2, DCLRE1C, MEGF10, CATSPER1, LAMB2, COQ6, TEX14, SLC25A15, TYRP1, TONSL, PREPL, LAMC3, ATP6V1E1, AGPS, DUOX2, PTRH2, MRPS16, GLE1, RAD51C, HADHA, TMPRSS15, LRIG2, VPS51, RTEL1, BIN1, DEAF1, NDE1, RNASEH2B, CCDC174, RIN2, SLX4, MEOX1, TMX2, GAN, DBT, BCKDHB, FIG4, KRT8, UMPS, AMN, LIPT1, MCM3AP, SLC1A1, PATL2, DTNBP1, SDHA, NIPAL4, CARS1, PTS, LRBA, NCF2, ABCC6, TECRL, HELLS, ERCC3, SLC6A3, MC4R, FOXRED1, THRB, NCF1, BBS7, GINS1, RIC1, CTNS, RPGRIP1, PDHB, PNPLA2, SERPINB8, VWF, VARS2, RELT, SPG11, TREM2, DNAH11, ALB, MYL2, TYK2, CLN6, RNASET2, SCAPER, DMP1, ALG12, F13B, GALNT2, EPG5, GP1BA, NDUFV1, AMHR2
Column: 41525_2023_383_MOESM2_ESM.xlsx-Supp_Table6_gnomAD_EUR_GCR-SYMBOL
Caption: Supplementary Tables 1-11

Genes (1853): MPL, CLN3, TAF6, KCNQ1, NUP93, GPSM2, MED27, SLC37A4, KIF1A, MYO5B, REN, TASP1, EVC2, SGSH, PDZD7, GSX2, MYO18B, COQ9, RPGRIP1L, GCNT2, TP53RK, DCDC2, TFR2, DHODH, ABCA1, ALDH4A1, MED17, CNTNAP2, SLC7A9, NIPAL4, MSH3, SQSTM1, SZT2, EPS8L2, CAD, LTBP4, FLAD1, SLC25A22, GBE1, CANT1, TTC7A, IRAK4, GAA, PGM3, ALG11, IDH3A, MGAT2, RELT, CLPB, PARN, RUBCN, UNC13D, NDUFS3, GNAT1, EXPH5, MOGS, PEX26, ATP6V1A, SLC52A2, RPL3L, TG, PANK2, TKT, HSD17B3, MYSM1, ARL6, SERAC1, CHKB, COL25A1, PREPL, TPRKB, TGM1, DPH1, SLC25A19, CYP24A1, CIITA, COL13A1, ERCC1, MYO1E, GCH1, DMXL2, SLC25A46, XPA, JAGN1, LMBR1, KDSR, ADAT3, TBX19, NCAPD3, SLC35D1, HYLS1, NDUFAF1, ANTXR2, ISCA2, POLR3B, WHRN, GLYCTK, MLPH, PEX5, LCT, TUBGCP4, DONSON, EPG5, POLR3A, RPGRIP1, GRID2, PRDM5, ATM, CLCN1, CYP7B1, AMACR, ITGA3, C1QBP, CHST3, COL6A2, CD3G, CA5A, MKKS, PDXK, HYCC1, SMO, TAP1, LRTOMT, PNPLA1, FOXL2, NDUFV2, B9D1, AGPS, GLDN, ACO2, MARS1, UNC45B, COASY, CHAT, ANAPC1, ETFDH, PYGL, NGLY1, PDE6D, PIGB, AK1, PGM1, NFASC, RFC1, INS, CIB2, ASL, TBX6, PCBD1, DSG1, CLCF1, WNT10A, HPS5, ALG3, OTOGL, ACOX2, DNAAF3, PTPRO, BBS5, RXYLT1, ATP6V0A4, DDR2, BBS4, TMCO1, ADGRV1, CRB1, ITGB4, DPYD, TRIT1, PIEZO2, COL1A2, VIPAS39, SCNN1A, CR2, ATG7, BBS12, KIAA0753, SH3PXD2B, DNAAF4, AP4S1, ALAD, LRBA, KRT85, SERPINA1, ADAMTSL2, EXT2, FECH, GH1, CTNNA2, RSPO1, GNPAT, RFT1, ALDH7A1, BRF1, NDRG1, NMNAT1, EIF2B2, CLN5, LIPT2, FASTKD2, DNMBP, COLQ, EDARADD, TRMT1, LMF1, IFT140, AP4M1, SH3TC2, YIF1B, CPAP, PADI6, TCN2, PIGQ, ADD3, ANKS6, LHX3, LGI4, SLC22A12, AGXT, SECISBP2, HTRA2, MYLK, EMP2, NAGS, COLEC10, PNP, LIM2, ELP1, HGD, OGDH, PLD1, SOD1, OTOG, PFKM, ITK, P4HTM, SLC12A6, ABCG8, COL6A3, IREB2, F7, XPNPEP3, MRPS34, CAPN15, MEFV, CCDC39, GLUL, GYS1, PAX3, SLC1A4, NDUFAF4, BPGM, SLX4, CD3E, CYP11B1, ALG12, ADAMTS13, TPP2, NUP62, KIAA0586, RECQL4, TBX21, RAPSN, EVC, CYP4V2, PEX7, GLDC, TPI1, TRPV6, GCM2, CHST6, PRF1, COL6A1, SLC18A3, COLEC11, COLGALT1, KIF1C, VPS33A, TMEM70, DCLRE1C, LSS, COL17A1, MCOLN1, SHMT2, ARL13B, KRT1, COPB1, SFTPB, LAMB3, FKRP, TMPRSS6, C3, SUCLG1, CSF3R, NALCN, NDUFS2, XPC, CC2D2A, ABCA2, MFRP, PAX1, SLC9A3, ITPR1, NAGLU, VMA22, SGCB, B4GALT7, HTT, PCDH15, APOC2, P2RY12, ALDOB, AEBP1, GHRHR, CARS2, SUOX, FANCC, MYO3A, NKX3-2, NDUFS7, CRYBB3, PPARG, MAPKBP1, VPS13A, FH, STAT1, AP4B1, TRAPPC4, CTNS, TRMT10C, HERC2, UQCRFS1, YARS2, ALG9, ABCB11, TRMU, PGAM2, GPD1, ACAT1, GOSR2, MTTP, EOGT, TRIM32, EMC1, H6PD, ERLIN2, FLVCR1, DNAH1, KLHL3, DMP1, SMARCAL1, NEK1, TMEM126B, LPL, MYH11, MAT1A, MFSD8, CTSD, FOXE3, TRAIP, SUFU, SERPINB8, CASQ2, IFT43, CFTR, MSH2, ITGA7, ETFB, MARVELD2, CSTA, MARS2, NEUROG3, SLC10A7, EPB41, GSC, TRAPPC12, SLC5A2, RAB23, DLL3, SCUBE3, TTC12, NEU1, FOLR1, LNPK, DRAM2, CASP14, CEP57, HLCS, C5, PLCD1, NUP107, ORC4, FKBP10, ROR2, ZP1, SLC25A26, HPS3, PSAT1, CDH3, GHR, EXOSC8, KNL1, NEK9, NBAS, LIPA, SIL1, C19orf12, TMEM237, HOXC13, JAM2, RNF168, CCDC40, NR2E3, SLC5A6, CA2, DNAAF2, PATL2, PRDM12, ELOVL4, MYH2, CFAP410, SLC6A3, AFG3L2, SPAG1, NDST1, NCKAP1L, SPR, IL7R, ANO5, UROD, PCCA, GNS, RP1L1, FGFR3, IVD, MYO6, PLAA, VDR, MICU1, MRPS2, WNT2B, SCO1, GEMIN5, ABCC6, ST3GAL3, GMPPA, TTC5, SLC30A10, SLC27A4, IGF1, NCF2, TRIP11, EIF2B3, RCBTB1, EXOC6B, ALDH6A1, IMPG1, ALG2, SEPSECS, GALC, MRPS16, MCPH1, IARS1, WDR62, SLC34A1, CACNA1D, TTPA, GDAP1, PINK1, IQCE, AGRN, ATR, AURKC, FANCA, PLOD1, POMGNT2, AP5Z1, BTD, HEXA, CRYBB1, KY, SAR1B, AP4E1, ATAD3A, RNASET2, SLC1A1, FDFT1, MPO, TRNT1, RNASEH2A, C2CD3, KIRREL1, AIPL1, CDH23, CEP41, HPS4, SLC6A6, HAVCR2, SLC24A1, CRPPA, ATP13A2, INPP5E, POP1, USH1G, LRP5, MMAA, MAGI2, FGF5, RSPH3, GFM1, ARHGEF18, SLC5A1, MOCS2, TRAPPC9, GFER, CLCN2, DSG3, KIF7, COQ8B, MOCS1, CACNA2D4, ACE, TTC19, CLDN1, GTPBP3, DNAH2, UQCRB, MTHFR, NDUFAF8, FCGR3A, IBA57, IRX5, GCLC, HPS1, RAB28, C1QC, SLC45A2, LMNA, PXDN, RSPO4, DYNC2H1, ANO6, GRM1, VAC14, NDUFAF5, SMG8, OAT, WDPCP, KPTN, PCYT2, DLAT, MYH3, SLC52A3, DDX11, POC1B, ISG15, PKP1, ADAMTSL4, KYNU, STRA6, HGF, STAC3, LHB, PCSK1, PARS2, TRMT10A, KCNMA1, HPS6, TTC29, DIS3L2, BMP1, ABCA3, COL4A4, SLCO2A1, TRAK1, RAD51C, NME8, TAC3, LBR, HPDL, COL3A1, TSPYL1, ACP4, MYO15A, HBB, LEMD2, PUS1, PROM1, COQ4, PCCB, SERPINB7, SC5D, SLC6A19, HSD11B2, GUSB, FOXI1, HPSE2, PLOD2, GDF6, ABCA4, PADI3, STRADA, USH1C, EDNRB, NBEAL2, LCA5, COX15, CA8, RAB3GAP1, ANTXR1, BBS2, AKR1D1, PUS3, GSS, PPT1, GP1BB, TMPRSS15, PCYT1A, DUOX2, ACOX1, PIGL, NTHL1, TECRL, FTO, SFRP4, CDH11, KCTD7, PRX, FGA, RAB3GAP2, QARS1, EXOSC2, WIPF1, MYF5, FERMT1, UPB1, MESP2, ITGA2B, PTRH2, AARS2, MPC1, ACADVL, AIMP2, KCNJ11, HADHA, C12orf57, MESD, CYP4F22, ATP6V0A2, SURF1, HJV, WBP2, SRD5A3, LIAS, DOLK, AK2, NT5C3A, NCF4, TSFM, CYB561, SLC10A1, GNB5, SUMF1, POLE, DOCK8, KIF14, HESX1, COL11A1, TMC8, ARL3, EXTL3, FGB, EGF, FANCF, RNASEH2C, TONSL, ADA2, PROS1, CHRNA3, PIGO, CLN8, CBLIF, GYS2, PPIL1, FERRY3, LTBP3, SETX, CA12, WNT7A, HACE1, AGT, TMX2, ARPC1B, FADD, CHRNG, CNNM2, VARS2, ESCO2, RNASEH1, SLC6A20, NCF1, HOXB1, SLC38A8, PHKB, BSND, ILDR1, SMPD1, VPS33B, SLITRK6, C2, DCC, ALMS1, PSMB8, NRXN1, LIG4, CTPS1, YY1AP1, TEX14, TAF13, G6PC3, CYP17A1, AVIL, GPAA1, APRT, MEGF10, IRF9, KIAA0825, AKR1C2, SLC3A1, PLEKHG5, TMEM165, FANCD2, TMEM67, PNPO, PTPRQ, TAT, TTN, PIGS, PEX12, CRB2, FLNB, LAMB1, GCK, TTC21A, F13A1, LARS2, PISD, SCN5A, CEP104, PGAP1, DCAF17, SRD5A2, HPGD, IL6ST, CABP4, DHH, GBA2, DUOXA2, FREM1, PNKP, SPTBN2, BRCA1, EIF2AK3, COG5, PIGV, PI4KA, DNAAF19, IFT81, KRT83, CD55, HARS2, KDM5B, PGAP3, SARS2, B4GALNT1, BFSP1, AGBL5, GP6, PNPLA6, MCM4, KCNE1, SAMHD1, LHFPL5, HARS1, SDR9C7, RP1, ACY1, BIN1, DAAM2, AMH, IL12B, CDAN1, LONP1, P3H1, ISCA1, IFNGR2, ALX1, SELENON, KRT14, CD3D, MYO7A, POLG, HTRA1, UBA5, MIPEP, BTG4, TMEM260, SDHD, NXN, TWNK, LAMC2, MLH1, TTC8, TNIK, BRAT1, SLC26A4, CNNM4, RTEL1, SLC34A2, IFT80, PSPH, GRHL2, GINS1, MECR, TUBGCP6, ARMC9, SPG11, AP3B1, HFE, LOXHD1, CHMP1A, GBA1, COG7, ACP5, PMS2, HIKESHI, COG1, PPA2, FTCD, CCBE1, PTPN14, LRPPRC, MAPT, AMPD2, FMO3, CNGB1, SEMA4A, MEI1, DNAJB13, PRPH2, METTL23, AMN, TSPEAR, VPS45, XDH, UBE3B, ADAMTS17, LRAT, PMM2, ABAT, BCKDHA, TRIP4, TWIST2, CYP26C1, TYRP1, VPS53, RAD50, FARSB, DHPS, VPS37A, TMEM231, COX20, SLC19A3, SLC17A5, ALDH3A2, SLC12A5, FGG, TPO, CABP2, WWOX, OTOA, GLI1, FSHB, CACNA1B, CYP11B2, DNAH11, MMP2, ACBD5, STX11, DCPS, PLG, SLC25A15, DNM1L, FLVCR2, DNAJB2, SUCLA2, GRIK2, LEPR, PSMB10, IL11RA, SBDS, AP1S1, NTRK1, DNAI1, LRIG2, PAM16, NDUFAF3, CLDN19, MPV17, TOE1, POMT1, KLHL7, RDX, TULP1, CD79A, PIK3C2A, DPM1, ASNS, ALOX12B, TAF2, VLDLR, PC, CPN1, SGCG, CSF1R, ERAL1, MCM10, SLC6A9, TMEM107, RIN2, KATNIP, TTLL5, WDR35, SLC25A20, ORC1, CPA6, TCTN2, DST, ZMPSTE24, TNNT1, GRN, BCHE, PDE6B, KRT5, RIPK1, CTSA, RAX, SPTA1, IL10RA, PRLR, CEP78, SPTBN4, MBOAT7, B9D2, PIGT, TMC6, EIF2B5, RAG1, NDUFB3, PKLR, LMBRD1, TMEM216, SELENBP1, SLC22A5, OSGEP, VWA1, ERCC2, SAG, SPINK5, GPT2, ORAI1, DDHD1, FCN3, ITPA, UBR1, INPP5K, CYP2U1, SIX6, PDE6C, GATA5, PRSS56, PIGM, JAM3, ROBO3, GHSR, POC1A, DYM, CEP290, LAMA3, CFAP43, DHCR24, SLC25A1, USH2A, UCHL1, DHFR, NHLRC1, GRXCR1, COX4I2, CCNO, TECPR2, LDLRAP1, POU1F1, FCSK, ST14, PROP1, ROM1, FANCE, HHAT, SLC44A1, SLC25A42, FREM2, BMPR1B, MSTN, QDPR, PAPSS2, SPRTN, SCARB2, CIT, CFD, MVK, DYNC1I2, GLS, ECHS1, TRAPPC11, RSPO2, IFT52, ADCY6, ABCG5, TPK1, PIGF, CPOX, CTSC, CD36, ACAD9, CDT1, POR, ZMYND10, DTNBP1, NPHS1, ARFGEF2, RPIA, D2HGDH, GJB2, HFM1, CCN6, TUBB8, ALDH5A1, MTO1, RSPH1, F13B, INVS, VAMP1, MSRB3, PITRM1, POMC, ATAD1, DSTYK, ACAD8, CYP21A2, IGF1R, BMPER, QRSL1, SCO2, LPIN1, ERCC3, SACS, MSTO1, HSD3B2, PYROXD1, MLYCD, TSHR, LAMA2, ALX4, PDX1, ANK3, NDUFAF2, MTMR2, TCTN3, IFT122, GLE1, NUP85, ANO10, GOT2, POLH, TELO2, FA2H, TRIP13, MRPL3, INTS1, FKTN, ATP8B1, SLC29A3, PRKRA, IL21R, SLC13A5, PRG4, NPC1, SLC24A4, CRIPT, TGDS, SLC12A3, MYPN, PHYH, NNT, SDCCAG8, CEP164, HSD17B4, DOCK7, ABCA12, CARS1, TALDO1, ALB, SOX18, DOK7, CHSY1, TACO1, RFXAP, DSG4, C8B, NKX6-2, LPAR6, ACADS, DAG1, NAGA, UNG, NDUFV1, SMARCD2, TXNL4A, CHRND, OTUD6B, DNAJC30, PPIB, MRPS22, ACADM, FANCM, GNE, GM2A, AGPAT2, SORD, LRRC32, UMPS, NEB, SEC23A, LTC4S, TPRN, CLCNKB, HINT1, OPLAH, CERS3, FUT8, POMP, TPM3, ZAP70, JAK3, TCAP, FBP1, OTOF, TYR, NR1H4, MOCOS, ATF6, B3GLCT, SVIL, AGA, ARG1, RFX5, COL7A1, SLC19A2, WDR45B, GNPTAB, WDR81, FIG4, DIAPH1, MALT1, RLBP1, BCS1L, SLC6A5, PEX6, VPS13C, ASPH, WDR73, CDIN1, COL4A3, DNAJC12, LTBP2, DOCK6, TNFRSF11A, SLC46A1, KRT10, DNM2, MTFMT, IMPA1, NDUFA10, NDUFS1, APTX, DPYS, ERCC4, ABCC8, PEX1, ITGB6, BBS7, GALNT3, AIRE, BAAT, DSC3, COQ6, ADAR, IRF8, AIMP1, OXCT1, ARSB, GUCY2C, DMGDH, UGT1A1, PLCB3, KCNA4, PIGN, TRIM2, WNK1, HS2ST1, DHX37, KCNJ10, FYCO1, MMP20, CDK5RAP2, TBCD, MFN2, DNAH9, NARS2, LZTR1, MYH7, HADHB, EFEMP2, STAR, HAX1, EXOSC3, PDE2A, WNT10B, HELLS, CTH, MFSD2A, CEP83, MMADHC, SYNE1, CLDN14, CTSK, STAMBP, ELAC2, CFH, AUH, ARV1, LIPH, IFNGR1, CASR, RBM8A, GRM6, GLB1, AGTR1, PTH1R, CUL7, CLEC7A, PIGG, SLC12A1, GLRB, TBC1D23, EIF2B1, STRC, DEGS1, ALDOA, SPINT2, TREM2, UBR7, DNAJC6, GAMT, STIM1, M1AP, TYK2, VARS1, GALNT2, ABHD5, LCAT, CPT2, SLC11A2, ADSL, PMPCB, FOXRED1, FOXE1, SLC25A13, MMAB, MC2R, YARS1, AGL, PDSS1, HPD, MASP2, KCNJ1, TP73, FBXO7, DOCK2, OCLN, MAN1B1, CYC1, AAAS, CLN6, PCDH12, MUSK, ADARB1, FRAS1, PYCR2, DPY19L2, SGPL1, HMGCL, LDLR, MME, CHRNE, PRKCD, GCGR, MCEE, ABCB4, IL36RN, NEK8, SCNN1B, POMGNT1, CTSF, CLDN16, DPAGT1, GPHN, ERCC8, LIPC, KRT8, MYBPC1, MC4R, ERBB3, ADAMTS3, AP3B2, NDUFS8, LYST, FAT4, TCIRG1, TJP2, TRIOBP, TMC1, MYL2, SLC5A7, CYP27A1, UNC45A, GLRA1, ALPK3, UROS, MED25, TNFRSF13B, AMHR2, ECEL1, PEX13, PJVK, DNAJC21, CD40, APOB, DBH, THG1L, FGF3, HGSNAT, HEXB, KATNB1, IDH3B, MEGF8, STAT2, VPS13B, SLC2A2, WRAP53, EPM2A, SLC4A11, SCN4A, RFX6, DNAAF5, GORAB, SCYL2, HR, DBT, TACR3, ANK1, TGM5, IQCB1, ASAH1, GDF1, COL27A1, TSHB, GNRHR, AQP2, FBLN5, GJB3, SDHA, IFT27, GPI, PCNT, DARS2, SLC2A10, VPS41, BBS1, CBS, RDH12, IGFALS, ATP2A1, SLC39A14, MED23, ALDH18A1, RNASEH2B, IYD, LMAN1, WDR19, RALGAPA1, PDHB, PAH, ATP6V1B1, ZNF335, B3GALT6, SNX10, SLC33A1, CWC27, MTRFR, NPR2, DOCK3, ACAN, KRT18, IMPG2, MATN3, LACC1, AARS1, SLC26A3, CDC14A, ATP7B, TANGO2, ALKBH8, NOS1AP, FAH, RTTN, SAMD9, SP110, GALNS, HERC1, LAMC3, PCK2, NTNG2, TPP1, ALOXE3, CD27, CEP135, LHCGR, DNMT3B, NT5E, POMT2, NDUFS6, MYOD1, RBCK1, NEMF, TBC1D24, SYT2, WEE2, TBCE, MTHFS, UNC80, LDHD, ADA, CPLANE1, ALG1, PIK3CD, ALS2, AHCY, PSAP, RAB33B, DHTKD1, FANCI, MCM3AP, NHLRC2, WARS2, PIEZO1, BBS10, FLG, PRDX1, SGCA, LFNG, PRKN, PLA2G7, HMX1, TMIE, IL12RB1, CDK10, ACTL6B, EXOSC9, CFAP298, GP9, COL18A1, STT3A, NBN, CRTAP, RARS2, ALPL, GJC2, CACNA2D2, CC2D1A, CATSPER1, FGD4, SLC25A3, ATOH7, DYSF, MASP1, GPR179, KREMEN1, NFS1, GLIS3, PITX3, COX4I1, CYP2R1, FBXL4, GUCY2D, RFXANK, SI, SLC4A4, OBSL1, CSGALNACT1, ACADSB, NDE1, ETHE1, TENM3, C1QB, TSEN2, GPC6, ITGA8, ZNF341, GMPPB, ADSS1, PDHX, FGF23, IGHMBP2, CHRNA1, B3GAT3, FRRS1L, PEX11B, DHDDS, AFP, ENPP1, SLC2A9, RIC1, MEOX1, HYDIN, FDXR, SLC34A3, F12, CIB1, ARHGDIA, DLD, PLA2G6, CFL2, RIPK4, PTPN23, MKS1, PEX10, SLC4A1, NSUN2, AASS, CYBA, DSP, DENND5A, MMUT, CYP1B1, CSPP1, GAN, TMPRSS3, NGF, CD8A, MCCC1, CYB5R3, L2HGDH, ZNF142, FUCA1, WFS1, PYGM, SLC39A4, RRM2B, ALG14, FARS2, TTI2, AFG2A, TIA1, SERPINC1, MPDZ, PLCB1, DDX59, SLC26A2, GYG1, ABHD12, ADAMTS18, CD81, GNMT, PTF1A, TGFB1, CLCN7, LIPT1, GNB3, ERCC6L2, WNT1, TRH, SOST, LIPN, CKAP2L, ASCC1, UVSSA, CNGA3, FMN2, NCAPG2, PNPLA2, GFPT1, HSF2BP, DNAH8, SLC7A7, GRHPR, ISCU, MYL3, JUP, ERCC6, ECM1, CAPN3, SKIC3, DCHS1, AMT, GSR, LRP4, IHH, LAMB2, SPEG, ANKLE2, SLC5A5, NADSYN1, FXN, MYBPC3, GALE, SCYL1, NPHP4, SULT2B1, OCA2, TTC21B, SCN9A, CP, EML1, ASPM, NPC2, CTDP1, ALG8, TREX1, INSR, ELP2, C8A, IL17RD, VWF, CSTB, SKIC2, SYNJ1, DARS1, RHO, HAAO, NDUFAF6, SLC16A1, NDUFB8, TBC1D7, LIFR, KCNJ16, SERPINF1, IFT172, FKBP14, SLC25A12, SCNN1G, MMP21, ARSA, SEC23B, HOGA1, STAT5B, INPPL1, KARS1, TRPM6, RYR1, MRAP, ETFA, PAX7, DRC1, MPZL2, BUB1B, CNGB3, PROC, NR0B2, ASPA, CPT1A, CEP250, MLC1, CYP27B1, SPEF2, ESRRB, EARS2, ADAMTS2, GAD1, CCDC174, HSPG2, DNAI2, PYCR1, SLC12A2, SLC35C1, GALK1, PLCZ1, GPR68, CEP120, GIPC3, TUSC3, COL11A2, NPHP3, RARS1, CRLF1, LINGO1, TAP2, MPZ, CRYAB, NFU1, ABCC2, TBCK, PLEKHG2, PIK3R5, TECTA, ESPN, OPA1, CPS1, MANBA, F10, LDHA, TH, DNAH5, TSEN54, COX6A1, TARS1, GFI1B, DSC2, KLC2, ALX3, MTRR, RAB27A, IDUA, MITF, MMP13, GGCX, RDH5, APOE, DHX38, LAMA1, EIF3F, OPA3, WDR72, ANGPTL3, MGME1, HMGCS2, ADGRG1, ITGB2, PHGDH, MSH6, TMEM138, PPCS, VHL, KCNV2, ADAM22, PMP22, RAG2, GCDH, BRCA2, TF, LARP7, EIF2AK4, BCKDHB, SERPINH1, DDC, CCT5, CNTNAP1, GFM2, LRSAM1, CTC1, CRBN, DHCR7, GRM7, PKD1L1, PLOD3, MPDU1, MAN2B1, CFI, HIBCH, THOC6, GJB6, TBX15, SDHB, ITGA6, GALT, NDUFA9, PRMT7, PRICKLE1, ASS1, LTBP1, NDUFS4, NDUFA8, ALDH1A3, ERCC5, SCN1B, SLC25A38, SPINK1, WDR1, TRAPPC2L, MTR, PRSS12, MPI, SLC6A17, SLC24A5, SLC2A1, P3H2, EIF2B4, NARS1, DES, LMOD3, KERA, MYO9A, KISS1R, TRDN, UGDH, AHI1, MYL1, USB1, CUBN, MCCC2, DNASE1L3, HK1, DEAF1, MYO5A, MERTK, MMACHC, VRK1, RMND1, TK2, F5, CAPN1, GZF1, IPO8, LIPE, PEPD, FZD6, HSD3B7, HOXA2, MDH2, KRT25, BOLA3, BSCL2, CHST14
Column: 41525_2023_383_MOESM2_ESM.xlsx-Supp_Table7_gnomAD_AMR_GCR-SYMBOL
Caption: Supplementary Tables 1-11

Paper: PMC10661700 (part 5 of 6)
